Source: Rummagene, which extracts columns of genes from supplementary tables. Genes are given as human symbols even where the study used another organism, and not in the table's order.

Genes (735): C1orf35, MED1, JPT1, SCAF1, ARL6IP4, RCC1, SPINDOC, PFKL, POLD3, GTF3C2, BAG6, SNTB2, ITGA3, RBM7, SDE2, CFL1, POLR2A, DDX10, LBR, PKM, IRS2, MSH6, EGFR, DENR, LAYN, RMDN3, CDC42BPB, DOCK7, MYH9, HJURP, SEC16A, CACNA1A, CACNA1B, CTTNBP2NL, NUFIP2, RAVER2, NUP155, NOLC1, HNRNPU, ATXN2, CAV1, RSL1D1, USP24, TGOLN2, FKBP15, THRAP3, CCDC86, PRKAR2B, MARCKSL1, FLNB, TP53I11, KPNA3, SNW1, RRP12, PPP6R3, REPS1, NOP58, ZMYND8, CHAF1B, SRSF2, NUCLEOLIN, ATRX, KIF1C, IGF2R, NAV1, GOLGA4, STUB1, AFDN, TRA2A, CCNE2, DDX21, CHMP2B, RBM25, GTF2F1, RPTOR, PHKB, RBM17, PVR, VAPB, SYNPO, KMT2D, IGF2BP2, HDGFL2, ATP13A3, DDX51, PCBP2, CEP131, MSN, RBM33, PATL1, ASAP2, FLNC, ANKIB1, SLC35B2, PAPOLA, C9orf40, DTD1, USP16, CDK12, ZFYVE19, ERICH1, PRKACA, PTPN12, DQX1, EFHD2, HABP4, NUMA1, PGRMC1, PLEKHF2, PI4K2A, CHD4, PLEKHA2, CTTN, GPN1, AFF4, SLTM, INTS12, SCAMP3, SORT1, NUP214, FSD1, BLOC1S3, RAD23B, PARN, SSB, CAMSAP1, CANX, SRRM2, RELCH, MAP7D1, RPS28, TLR2, RIC8A, KIF18B, NACA, PARVA, DGCR8, SRSF1, MYEF2, TXLNA, LARP1, NUP98, CDK17, CD2BP2, H1-3, ERBIN, PDS5B, WWC2, TPI1, MCM3, LIG1, SP100, MAP1B, JUND, PGRMC2, FMNL1, SART1, REEP4, GFUS, GFPT2, ZBTB21, RNF25, RAVER1, STAT3, LRWD1, LMNA, PALLD, CCDC88A, SSH1, TOE1, PRKAR1A, LSM14A, HMGA1, ACLY, SAFB, EPB41L1, TP53BP1, CLASP2, RAB11FIP1, BOD1L1, SMARCC2, NMD3, LMNB1, NCAPG, SEMA4B, GRIN1, RERE, SUDS3, STRIP1, ARK2N, RACGAP1, TP53BP2, MYBBP1A, STK10, CHAMP1, PPP1R12A, KPNA4, CLNS1A, SP110, API5, CIC, PRPF40A, DCBLD2, SUZ12, KHSRP, SACK1G, CXorf38, HECTD4, DENND4C, EIF4G2, TOP2B, MECP2, CENPA, CDK7, DIP2B, RETREG3, VPS50, ZC3H15, SCAF11, EIF5B, PHF10, TMEM201, ZNF740, SETD2, CD44, IGF2BP1, SCRIB, DBN1, KTN1, BAG3, EEF1D, DNAJC1, SH3BP4, DDX46, FIGLA, L1TD1, PALM, SLC38A1, CDC42EP1, HDAC1, C9orf78, STMN1, DIDO1, PPP2R5D, PALM2AKAP2, RBM15B, GLYR1, ZC3H14, SPAG9, RNF20, GIGYF2, KIAA1143, FTSJ3, ENSA, EBAG9, SMARCA4, KLC1, DDB2, SNRNP70, FOXK2, AJUBA, CAD, KHDRBS1, SEC22B, WDR62, TCEA1, RP1L1, NAP1L4, FILIP1L, SVIL, GBF1, PA2G4, JUN, EIF2A, USP39, CCDC82, RPS6KA2, EPB41L2, SMARCC1, ESYT2, OTUD4, TBC1D10B, PBDC1, BNIP2, DYNC1H1, RABGAP1, PURB, GOLM2, FXR2, PTMA, PSEN1, RBM34, KLC3, PTDSS2, RPS6, EIF4B, STARD13, LRRFIP1, GTF3C3, C12orf43, HDAC2, SON, POGZ, AATF, UTRN, SF1, VPS4B, HNRNPK, CTPS1, PDLIM5, LRRFIP2, NIBAN2, PLEC, NIPBL, MARCKS, SPECC1, ZNF609, DBNL, SRRM1, MIDEAS, YBX1, CATSPER4, ARHGEF10, ZNF185, SAGE1, OTUD7B, LHB, LARP4B, NUP88, ZRANB2, AP3D1, MAP4, G3BP1, NFIC, IWS1, BCL9L, CHCHD3, TBC1D2B, EPRS1, EPS15L1, RANBP2, TCOF1, U2AF2, BRAP, RCOR1, DDX47, MYO18A, MAP2K2, PSMD2, UFD1, ZC3H18, MYO9B, EYS, SH2D4A, H1-10, ARID1A, PPME1, RB1, AAK1, QSOX2, RRP8, NFIB, DDX24, PNISR, CAVIN1, CTNNB1, PDCD5, LMO7, RNF225, LUZP1, RRBP1, RRAS2, SZRD1, NHERF1, PWP1, TASOR, CDC20, FAM53C, BIN1, RALY, R3HDM2, MED24, PAK2, CBX3, RAB3B, TMF1, CAMSAP2, DNAAF9, RFC1, CNOT3, THUMPD1, PHIP, TNS3, KPNA2, CSTF3, HOMER3, CLASP1, BIRC6, MCM2, RPL34, KAT7, HNRNPA3, MFF, NMT1, GORASP2, RPS3, ARHGAP35, LIMCH1, EHBP1, SLAIN2, POLR1G, FOXK1, TSPAN16, PSMA3, ATG9A, ZNF470, KIAA0825, UACA, HSPB1, CAMK2G, RNF213, INCENP, ARHGAP29, NSUN2, SLU7, CARHSP1, PPIG, SNIP1, PEA15, KIF13A, PHF6, UBR4, AHNAK, SRSF10, ZYX, FARP1, YAP1, RBM14, HDGF, CCNY, TRIM28, PRPF3, EP400, PCM1, PRKRA, ZBTB7A, PRRC2A, DDX54, PLOD1, KIF23, ZNF280D, HNRNPC, TRIP10, UHRF2, MLLT1, NAA10, ACSS2, MEPCE, PCYT1A, DAGLA, NRDC, NAF1, SF3B2, RBM27, USP36, IRF2BP1, HIRIP3, CLN3, LARP7, XRRA1, NOC2L, H1-5, LIMA1, CLDN11, SMN1, EHBP1L1, ENAM, ARHGEF18, TRAFD1, RANBP3, ILK, SURF6, CCDC167, PSMD11, GATAD2A, CALD1, ARHGAP5, PRPF38B, SEC31A, PPP4R2, RAI14, GTF3C1, SLC12A4, TIMM21, DNAJC17, OPTN, ADNP, TRIM25, ABCF1, OSBPL8, HACD3, SPTBN1, PUM2, VCL, KIF21A, CTNND1, DNAJC5, ZC3HAV1, YTHDC1, TJAP1, ANK3, NONO, SQSTM1, MPRIP, UBE2T, EIF2S2, TP53, ABLIM1, PRKAR2A, MKI67, TRIP12, HUWE1, PRC1, GAPVD1, PIEZO1, PIK3C2A, ATXN2L, TACC3, ABCC1, LMNB2, VIM, ACACA, RABGEF1, CLIP1, AKT1, PRRC2C, RSF1, SRSF7, EEF1B2, UBR5, NCOA2, SRSF9, TAGLN2, MFAP1, KRI1, ANLN, USP8, MEIS1, RAPH1, TJP2, RBM8A, CUL4A, EEF2, CTR9, AHNAK2, ZFR, FLNA, BICD2, ZMYM4, SH3BP5L, ADAM9, MDC1, PKN2, SRSF11, AHCTF1, SERINC1, RRM2, STT3B, TBC1D4, WDR44, PDAP1, IFI16, AP3B1, PHF2, SKIC2, PSIP1, NOP2, NEXN, PHRF1, BCLAF1, SPECC1L, DDX20, SGTA, SLC4A11, PHLDB2, PPHLN1, SLC39A7, OSTF1, H1-4, SRPK2, SUN2, WRNIP1, LEO1, FIP1L1, HNRNPA1, RRP1B, PANK2, SMC3, ZC3H13, DHX16, MPHOSPH8, ESYT1, KIF4A, SKP1, LASP1, AFAP1, RBM39, PML, EML3, NEK1, NFATC2IP, SMTN, TOP2A, PGM3, MYH10, MON2, ZDHHC5, DCP1B, MAP3K7, TMX1, ILF3, CNOT12, LARP4, NCK1, NELFE, SNRNP200, PNKP, DNMT1, CWC25, ARHGEF2, SGTB, SMC4, RPRD2, NOP56, ZC3HC1, COIL, FASN, UTP3, TPD52L2, TRA2B, RBM10, EIF4G1, TERF2IP, KIF20A, TIMELESS, EIF3G, IRF2BPL, SYNRG, TOR1AIP1, FEM1C, GFPT1, COPB2, SLC9A1, CSRP1, RASAL2, RTN4, ABI1, MATR3, MTFR1L, MAVS, NEDD4L, RBBP6, RNF4, HTATSF1, NCOR1, WDR12, PLCG1, HSP90AA1, WAPL, CCNK, TAOK1, ACIN1, SACK1D, NFKB1, MAP3K20, PUM1, SRSF6, PIMREG, PDLIM4, GPBP1L1, PCBP1, AGFG1, DHX57, DYNC1LI2, XRN2, PRKAA1, PDE11A, UBAP2L, SRRT, NUDC, DYNC1LI1, PRP4K, IRF2BP2, NUCKS1, HNRNPD, NOL8, DKC1, RPL12, SF3A1, DAW1, PPP1R7, POLA1, DCAF8, NPM1, AKT1S1, MAN2C1, DSP, SRSF4, RAD18, RIF1, UBE2O, BAZ1A, TPX2, GPATCH8, AKAP12, BAZ1B, RBM15, RETREG2, TMPO, PRCC, OSBP, PXN, TBC1D2, ITPR3, CTNNA1, ERF, TJP1, UTP18, PRSS54, TGFB1I1, HMGN1, SYNJ2, NDRG3, EIF4G3, DPYSL2
Column: pone.0273034.s003.xlsx-S3_Table-Unnamed_2
Caption: on their protein levels to profile the alteration of phosphorylation intensity induced by silica (**S3 Table**)  The normalized changes of phosphorylation sites based on their protein levels.(XLSX)  Click here for additional data file

Genes (1437): NBEAL1, THUMPD1, GIT1, ATG9A, SLAIN2, EIF5B, ZBTB3, FNBP1, NET1, NUDC, KMT2A, MYH9, PYHIN1, KPNA4, SAFB, MAP7D1, NASP, SYMPK, ARHGAP12, TLN2, VIRMA, CCNE2, PI4KA, GBF1, CCDC88A, PATL1, ACACA, MACF1, C12orf43, ZDHHC5, DLG1, GYS1, MAX, CBX8, INCENP, ARHGEF11, PBXIP1, TMX1, SHMT2, TRIP10, SMARCC2, RBMX2, ZNF316, MRPS16, ESYT2, SSH1, NCOA2, TCF3, GFOD2, CDK12, MYBBP1A, UBE2O, HMGXB3, NFIC, PDLIM5, GUCY1B1, PHAX, SMTN, CDK17, LUC7L3, ITSN2, TAF12, CDC20, ZCWPW1, MLLT1, PKM, KIF3A, TASOR, REEP3, CALB2, AJUBA, U2SURP, SUGP1, PFKL, PKN2, TBC1D4, HCN2, LARP7, NKAPD1, HNRNPA3, MPHOSPH9, EPS8, PPARG, PSMD11, UFL1, ZNF639, TRA2A, ERC1, RAD23A, NOL8, SMN1, PTPN4, ZC3H15, PI4K2A, EIF3A, DHX16, ADD1, ERF, YBX1, LRWD1, PPHLN1, MASTL, RBMXL2, HNRNPUL1, TRIM28, CLN6, SZRD1, TCEAL3, KANK2, ZFR, UBR5, PABPN1, ZRANB2, ARAP2, USO1, RNF25, OSBPL7, WAC, CCDC167, ANKS1A, PHF10, TNRC18, PPP1R10, MAPK1, CNOT3, NMT2, MED1, SMC4, SP100, DMXL2, RBM17, DPM1, DCAF8, GIGYF2, ESF1, CHAMP1, FOXL2, ASAP1, BLTP3B, RETREG3, CALU, AKAP9, CUL4A, RPRD1B, PLEKHA7, ZNFX1, TMEM43, OSBP, NIPBL, NANS, CCDC86, FASTKD2, HELZ, SF1, RIOK2, ZNF768, PALM, GTSF1L, BUD13, CLASP2, GRIK5, NOC2L, OSTF1, CAMSAP2, ZC3H13, PPP1R9B, DYNC1LI2, TSC2, TEX2, ARRDC2, SPAG7, SGTA, ARID1A, KLC1, ALG3, HECTD1, RNH1, RAD23B, BOD1L1, ZNF850, ADGRG4, HMGA1, ARVCF, ARFGAP2, SNX17, STUB1, LUZP1, PTBP1, DST, SIN3A, RRM2, MYH10, PARN, BNIP3, ZNF512, CCDC138, TP53BP1, SGPL1, ASPM, ABLIM1, SLTM, RSBN1L, MAP4, RRAS2, PLEKHF2, FLNB, PAPOLA, SRSF9, HYAL2, KIF2C, TFIP11, PRMT3, MAP1A, RBM5, SRP72, PPIG, MVB12A, LEO1, ANKAR, ZMYM6, PSEN1, PIMREG, OSTM1, PPP1R18, CPSF7, ZC3H14, BNIP2, PML, BCL10, ARHGAP29, ITPR3, CAV1, MAP3K3, FMNL1, SGTB, RIC1, VPS51, ARHGAP21, TADA3, CDR2, SAGE1, THOC2, ASAP2, SRSF7, PAFAH1B2, DPYSL2, GOLGA4, HLA-B, SRSF4, KPNA3, BABAM1, NUP214, CLIP1, GATA2, TET1, SMARCA5, MIDEAS, SRSF2, PRKRA, EP400, RASAL2, XRCC4, CTTNBP2NL, KLC4, IFT38, BMP2K, RIF1, DBN1, IRF2BP1, KRI1, VWA3A, SSRP1, RERE, PTMA, IWS1, CNOT4, DDX23, AFAP1, CCDC6, PGRMC2, AFF4, TJP2, SYNPO, TXNL4A, LRMDA, CCDC9B, DDX51, RBM6, IPO13, STIP1, KNL1, PRRC2A, CDC23, ARHGEF2, BTF3, MICAL3, FANCM, H1-3, MRC2, KLHL28, THOC5, C19orf33, UBE4B, CBX1, FBN2, SETX, FILIP1L, SLAMF6, RRBP1, MFAP1, PHRF1, PPP4R2, ZHX1-C8orf76, TRIM16, NELFA, ATP8B3, MEIS1, ENSA, SACK1G, YTHDC2, G2E3, AATF, IFT22, SIK3, SON, WAPL, REPS1, BCL9L, NAV1, DGCR8, WDR55, RNF24, TRPM3, DTX3L, RBBP6, MPZL1, PHIP, AKAP8, SERINC1, CDK7, THSD7A, CTPS1, PLEC, EHD2, ZNF764, SF3B2, CTNND1, EIF4EBP1, ARHGAP35, NSUN2, MAGIX, FLNC, NPM1, RAD18, HIRIP3, MPRIP, CA5B, KIF13B, RBM15B, C9orf78, DDX54, PTPN12, CHTF18, SH3BP4, P2RX1, HDAC7, YRDC, MAP3K2, ZNF649, DENND4C, PGM3, WRN, KIF11, SUZ12, CLASP1, MFF, EEF2K, PDS5B, PRSS54, DHX57, CASP7, TOE1, ADAM9, RBM34, SCRIB, RACGAP1, TBC1D5, WDR62, BRD3, SUPT6H, ZNF609, MYCBP2, QSOX2, PUM1, CALD1, SUN2, RYR1, PLXNA4, ILKAP, SETD2, NAB1, WIPI2, OSBPL3, ACIN1, SMC3, LYSMD2, RSF1, L1TD1, EAF1, ZYX, PTDSS2, KHDRBS1, SPECC1, RNF213, PXN, NUP88, SF3A1, MID2, NFS1, PSMD1, AGL, SPINDOC, RAF1, ZBTB38, PNN, PGRMC1, API5, PTPRO, DAW1, SLC16A12, IQSEC3, COIL, EI24, DDX41, HNRNPA2B1, KIF13A, BET1L, NRG2, EXOSC9, CDHR4, BBX, DIP2B, GFUS, RCC1, PNPLA6, FIGLA, CDK5, NAP1L4, UBR4, ITGB1, RRP1B, LIG1, ETNK2, RALY, SUFU, TERF2, PTPRQ, VAV2, PKN1, RB1, HJURP, HBS1L, NCBP1, MRPS31, RBM23, PALM2AKAP2, KIF4A, ABI1, SYCP2, ADRM1, NR3C1, LAS1L, TBC1D2, GRID2IP, PPME1, MYEF2, KDM6A, POLR2A, STIM1, CDC42EP1, PVR, GOLM2, BIRC6, CSTF3, ADNP, UBE2T, MTFR1L, SQSTM1, VPS4B, RCOR1, OSBPL11, HMGA2, EXPH5, KIAA1143, C9orf40, DNAJC5, PUS7, EIF4ENIF1, HSP90AA1, YTHDC1, ULBP1, ADD3, TMEM51, XRN1, RBM10, SH2D4A, PCM1, PRCC, PLD2, ZNF470, NHSL3, BAIAP2, MAP1S, KDM3B, SLC35B2, ZC3H18, NMD3, HPSE2, RTN4, LMNA, NAF1, FAM53C, GATAD2B, LHB, TCEAL4, CYP27A1, DAGLA, MRE11, RNF20, STRN4, LMNTD2, DDX20, CCNY, TNS3, CENPB, EIF3E, POLA1, EPS15L1, DENND1A, H1-2, MAPRE1, CFL2, TOP2B, JUND, MCRIP1, AKAP11, SYNRG, HNRNPK, CCDC150, TPR, ZBTB21, PHF6, DCBLD2, DBNL, ARHGEF5, EIF5, HNRNPD, BCLAF1, TRAF2, SART3, NCOA7, LSM14A, TIMELESS, CLNS1A, STXBP5, SNIP1, CLINT1, RP1L1, STT3B, NIBAN2, AKAP12, PDE8A, PEX11B, POGZ, IFRD2, NELFB, HDGF, MAPK1IP1L, ZNF318, CAMSAP1, ATF2, TOR4A, EEF1B2, USP36, NOLC1, PLEKHA2, HOMER3, GORASP2, NFATC2IP, DAXX, OGFR, ANP32B, SMG8, RREB1, CFL1, IRS2, DSG2, TOP2A, EIF2A, NONO, FOSL2, SAMHD1, PAK2, TCEA1, JUN, GOLPH3, LSM14B, CTNNB1, EPPK1, XPC, RAB11FIP1, VPS41, YAP1, KIF23, MECP2, PACC1, MORC2, EMILIN2, MXRA7, USP39, TAGLN2, BAG3, DTNBP1, ANKRD34C, NGEF, G3BP2, CHCHD3, VASP, RANBP3, DEK, LASP1, DTD1, HABP4, ERICH1, UTP18, ENAH, EFHD2, CWC25, DCP1B, LIMCH1, LRRC37A2, ERBIN, SMARCC1, EVA1B, WDR75, AAAS, KRT18, CCDC82, KIF21A, NUCKS1, SLC4A1AP, PABIR2, EEF1D, PROSER2, FIP1L1, SORBS3, C1orf35, JAK3, MDC1, GATAD2A, BAG6, BAZ1A, JPT1, TLN1, CUL4B, NIFK, NEDD4, KIAA1217, AFDN, OSMR, LRRFIP1, SIPA1, PDS5A, TBC1D2B, NOP56, HIRA, HECTD4, ZFP36L1, WIZ, SOS1, CLEC16A, BRAP, RRP12, PRKACA, OCIAD1, TBC1D15, CASC3, DDB2, APEX2, TP53BP2, ZC3H4, ARHGAP1, ANK2, CLN3, FAM151A, CSNK1E, EFR3A, UQCC4, CDK13, UFD1, SCAF1, UACA, DNMT1, INTS12, PCYT1A, USP20, PLCG1, SDE2, SRSF1, ZBTB7A, WWC2, DNAJC1, JUNB, ASXL3, ATP13A3, SNW1, PRPF38A, TPI1, UPK3A, ZMYND8, HDLBP, POLR1G, EIF4B, NUF2, IGSF5, RPS6KA1, TBC1D9B, ZC3HAV1, PUM2, RELCH, OGA, VCL, EIF4A3, SGPP1, PDCD5, BRIP1, GPBP1L1, HS1BP3, ELF4, RAB1A, SSR1, WDR44, PCBP1, PRRC2C, ARHGDIA, AKT1S1, HECW2, LMNB2, VSIR, HNRNPU, NAA10, CBX3, ITGA3, RPS6, MAN2C1, CD44, PRPF3, CNNM4, ESYT1, CAP2, TMPO, H1-4, TBC1D10B, LYPD1, HSF1, SRPK2, RPS17, USP24, EXOC1, STARD13, SURF6, CD2BP2, C1orf52, SHROOM3, CEP350, ZNF654, PCBP2, TRAFD1, TTLL12, DXO, RBM25, TGS1, ARHGEF18, DHCR7, SF3A3, TRNAU1AP, GLYR1, SLC38A1, ZNF280D, EPB41L1, FIGNL1, BICD2, ATXN2, FAM161B, MYOF, CBX5, IGF2BP2, PHF2, MSN, VPS50, GPN1, NEMF, SRSF10, ANLN, ANK3, COPB2, GABRP, PSMD2, ARID4B, MAF1, DYNC1LI1, ACAT1, PFDN4, P3H1, FOXK2, PRRG4, EIF4G2, BFSP1, ILK, ZC3HC1, GNL1, PKD2, TMEM230, PNKP, SEC22B, ANKIB1, ZMYM4, SCAF8, EZH2, FGF4, ZNF562, ARHGEF10, ZHX3, PRKAR1A, SPAG17, BLTP1, ZNF740, WNK1, PHLDB1, ZNF800, MATR3, SUDS3, PDHA1, WDR49, CCDC112, PAN2, EIF3G, YJU2, FBP1, NOP58, TOP1, SPECC1L, FRMD6, BMAL1, PPP1R7, MON2, PSMA1, GAPVD1, LIG3, HLTF, RBM27, SNTB2, WRNIP1, RAB11FIP5, HLCS, AHCTF1, TJP1, LAMP3, FASN, UTP3, TCF12, NEDD4L, LBR, IFI16, KMT2D, TRRAP, VIPAS39, NEXN, NFKB1, FRMD4A, PDLIM1, NOS1, LUC7L, RBM39, RPS14, RIC8A, RBBP8, TACC3, ADAT3, AMPD2, SRSF11, TPD52L2, ABCF1, NUFIP2, SEMA4B, PEA15, MED24, MARCKS, PIK3C2A, PDIA6, TAB3, PDAP1, NCK1, CHD4, SLC39A7, EIF4G1, SGCZ, CLDN11, EML3, PMS1, PARVA, GPATCH8, RBM8A, NUMA1, PAXX, PPP1R12A, SCN8A, NUCLEOLIN, DDX42, C6, TMEM201, XPO6, TXLNA, CADPS, GRIN1, EPS15, UTRN, TTC23, MGA, EIF3B, PDCD4, MYO9B, SP110, GTF3C1, HSPB1, IRF2BP2, RHOBTB1, GFPT1, INTS1, KIAA1671, TRA2B, ARHGAP17, TMOD3, KIF20A, SNRNP200, FAM186A, RPL12, GTPBP1, SART1, BLOC1S3, PRKAR2A, SKP1, EDC4, RBM15, SNX7, CARHSP1, GTSE1, RIPOR1, ARK2N, SLC9A1, ZSWIM3, OPTN, SLC2A1, RIPK1, URI1, USP31, EPB41L2, KAT6A, NHERF1, GINS4, SMARCA4, CACNA1A, H1-5, PSD4, TCOF1, TXLNG, FLNA, IGF2BP3, DNAAF9, STAT3, SRRT, ABCC3, CTDSPL2, IL17RA, CDC37, CNTRL, PPP1R35, MTMR3, PWP1, NR1D1, TNR, PHLPP2, GASK1B, CATSPER4, IRF3, HP1BP3, SLU7, SIPA1L3, HNRNPC, NACA, NSRP1, CXorf38, LAYN, NCR3, UHRF2, KAT7, NUP93, PLG, DLGAP4, TPX2, FARP1, MAP4K4, KHSRP, TAB2, FEM1C, PRKAR2B, CRELD2, ZNF287, DHX34, EGFR, CAST, GPALPP1, C2CD4A, LRRFIP2, SIRT1, MAP3K20, USP16, CDC42BPB, ZCCHC8, TRIM25, ZMYND11, SCAMP3, EIF3J, VIM, GTF3C2, PDCL, VAX1, KYAT3, CFAP47, NOP2, AP3B1, THRAP3, RAI14, KPNA2, ELK3, FGD3, RAVER2, CRIP2, ALDOA, MARCKSL1, HAUS1, AGFG1, RSL1D1, AP3D1, RBM14, CFI, UTP14A, TTC14, PHACTR4, GSK3A, IQSEC1, PURB, TNN, MAVS, KLC2, ACSS2, PRPF40A, DSP, FOXK1, BRPF1, TGFB1I1, MKI67, EFNB2, DNAJC17, PATJ, EIF4EBP2, TSKS, CNOT12, PPP2R5D, KIAA0825, H1-10, TMX2, ATXN2L, UBL7, SRSF6, HFM1, DSTN, PALLD, CAMK2G, PGK1, LIMA1, STAT1, TJAP1, RRP8, CAMKK2, TSLIG2, PSIP1, HACD3, NELFE, SNTA1, SVIL, DQX1, OTUD4, RBM33, G3BP1, STX4, TKTL2, LMNB1, MYH14, CAD, NR1H2, TOMM70, GTF2F1, NCOA5, PLCB3, DOCK1, STRIP1, NUP98, ITGA5, SIPA1L1, DOCK7, HDAC2, DDX46, MYO18A, EIF4G3, TACC2, ARHGEF17, SLC4A11, ZNF185, IGF2BP1, CDK16, EHBP1L1, NDE1, PDLIM4, RAPGEF2, HMGN1, SOSTDC1, CAMKK1, AZI2, RABGAP1, XIRP2, CAP1, GTF3C3, LHFPL4, CTNNA1, RPTOR, ABCC1, H2AX, SCAMP2, MAP2K2, ACLY, SSR3, NDRG3, FXR2, RPL34, FAM13A, AAK1, RAB3B, LARP4, PRP4K, CMYA5, SCAPER, EPRS1, GATA1, AHNAK2, PRR5L, PRC1, NCOR1, PUS3, EIF2S2, SKA3, RRP9, GNG12, DDX5, USP54, UNG, PHLDB2, DDX24, RABEP1, BZW1, MPHOSPH8, RPRD2, RBM7, ATF7, SYNJ2, DIDO1, HTATSF1, CHERP, UBAP2L, ST3GAL3, CIC, USP8, ITPR1, SPDL1, ENAM, DDX3X, GRIN3A, SHC1, DYNC1H1, PIEZO1, BIN1, PARP16, PPP1R9A, NFASC, IRF2BPL, GTF2I, AKT1, IGF2R, DNAJC2, TRIM3, CA6, BAZ1B, TFPT, PSMA3, CTR9, CTTN, PBDC1, LYAR, RABL6, NKAP, CEP170B, U2AF2, TBC1D10A, NFIB, TANC2, SERBP1, EHBP1, PRKCD, ABL1, ERCC5, POLD3, NMT1, CDYL, PPIL4, CENPA, HUWE1, HIC1, CLCN7, HSPD1, SUMO1, XRN2, SRRM1, GRIPAP1, NGDN, SLC12A4, EPS8L2, MAP1B, CHD8, CHMP7, ZFYVE19, SRRM2, CACNA1B, CEP170, ZNF354B, TERF2IP, ARAF, DENR, MARK2, RFC1, NCAPG, NRG1, CDS2, STRN, POP1, BSG, IFT56, PCNP, SYAP1, MMP27, NDEL1, MCM2, MYADM, PPFIBP1, ELOA, PDE11A, DDX17, KTN1, PGM1, AHNAK, NLRC4, MPHOSPH10, DDX21, HDGFL2, EBAG9, SH3BP5L, RABGEF1, MSH6, SLC12A3, ARHGAP5, PIKFYVE, CAVIN1, CSRP1, PDLIM2, REEP4, EYS, DKC1, GSK3B, SRF, PKP4, R3HDM2, ZNF407, SHB, TGFBR2, OSBPL8, TSPAN16, SRSF5, WRAP53, UBE2J1, RPS3, RETREG2, EPHA2, EDC3, VAPB, C17orf100, OTUD7B, TAOK1, TIMM21, ZNF687, SEC31A, MATK, FKBP15, SRPK1, DDX10, LARP4B, DDX47, SNRNP70, KCTD5, CASKIN2, MEPCE, SHISA3, CHMP2B, S100A11, SACK1D, RPS6KA4, TP53I11, GFPT2, STK10, NUP155, NSFL1C, PANK2, CST1, XRRA1, RAVER1, SORT1, EEF2, FSD1, PNISR, RPS6KA2, LARP1, MCM3, ATF7IP, TMF1, PABIR1, GPER1, PLOD1, NRDC, CCNK, HDAC1, MAP3K7, SCYL2, DNTTIP2, MAP7D3, DLGAP5, RNF225, PEX19, CANX, TP53, LENG1, SPATA2, HNRNPA1, PRPF38B, ATRX, SUPT5H, TLR2, RMDN3, PTPRG, CYFIP2, RNF113A, ATG4B, KIF18B, BAP1, PRKAA1, SEC16A, STMN1, MUC2, RANBP2, UNC13C, ILF3, WDR12, SSB, LMO7, ADSL, SPTBN1, STK36, NEK1, CEP131, STK11IP, FBXO24, R3HDM1, CWH43, KIF1C, TOM1, RNF4, NKTR, ANKRD17, RAPH1, RPS28, KIAA2012, WWC3, XRCC1, TOR1AIP1, FTSJ3, TTN, ARL6IP4, SNCA, ZNF425, KCNJ4, BASP1, WDR20, KLC3, PHKB, SRFBP1, PPP6R3, SPAG9, CHAF1B, TANC1, FCGBP, BRCA1, PTDSS1, SCAF11, TCF20, SKIC2, TGOLN2, PA2G4, UIMC1, TRIP12, BOP1
Column: pone.0273034.s002.xlsx-S2_Table-Unnamed_2
Caption: in quantification of 1830, 1759, and 1555 phosphorylation sites in three replicates (Fig 4A, **S2 Table**)  Phosphorylation sites quantified in two or more independent experiments.(XLSX)  Click here for additional data file

Paper: PMC10089310 (part 1 of 2)
